Source: Rummagene, which extracts columns of genes from supplementary tables. Genes are given as human symbols even where the study used another organism, and not in the table's order.

Genes (13): PTPRF MTSS1 ISG15 AGT GBP1 YPEL3 DHCR24 GAPDH MMP12 HPRT1 ACTB YPEL1 NPPB
Column: FSB2-36-e22450-s004.xlsx-miRNA_mRNA_validation_assays-Unnamed_2

Paper: PMC12166289
